Paper: PMC12143341 (part 3 of 8)
Gene lists read by software from the paper's tables and supplementary files (Rummagene). Names were converted to human gene symbols, whatever the organism studied; row order is not kept.

Column: mmc3.xlsx-1_Tumor_-_Cluster_Markers-Unnamed_74
Genes (2441): RABL2A, TP53I11, IL18RAP, CHCHD6, ANXA2R, MGST1, FAM20B, RCAN1, TTC39C, PIK3CB, ZNF710, DRC9, ERP27, STRADB, ESD, SNX15, PFN1, PAFAH1B3, TAF12, SLC50A1, GEM, LPCAT2, ALG9, CHURC1, PUM2, LSMEM1, TRIM33, RABGEF1, PHF10, SLFN13, TRIM69, ATP6V0C, TMC6, CTRL, NOXA1, IL2RG, SLC19A2, KATNBL1, S100B, GGA1, THNSL1, CD69, ZNF32, SPNS3, CLEC2B, SGSM3, NR4A3, PARP12, KCTD2, NCOA3, CD8A, C1orf21, TEX2, NEDD8, RSRP1, PAN2, MYO9A, COG8, ARSD, CTSD, NEK6, FLOT2, SHTN1, TSPAN18, ASTL, APOE, ADAM8, CPEB4, KBTBD2, IFIT2, PLAU, BACC1, CHAC1, CD244, RNASEK, DLL1, MYO1D, PYCARD, EFHC1, DNAJA1, MIB2, TTC9, NKG7, GNB4, SLC27A5, DEF8, HIGD1A, BCL9L, TAOK1, ZNF286A, SERPINI1, CMC4, KLF10, RALGAPA1, WBP1L, TMEM218, TBC1D1, ITGA6, CPT1B, ZNF318, CCL20, MX2, ADD3, MICALL1, CRIP2, PRR7, ARID3A, FOXK1, NUAK2, ISOC2, ANTKMT, GLRX, ZDHHC2, PROCR, ERCC5, PTPN7, CD9, OTUD4, ZBTB16, ZNF524, LONRF1, UBXN2B, YPEL3, MPP1, PMP22, SDS, PTPRE, ITGA5, CLDND1, RNF212, EFR3A, LRATD2, LAIR1, ENG, FAM149B1, ZSWIM7, SMPDL3A, LETMD1, DET1, GIPR, FBXL4, TCF20, KIR2DL3, LTA, SAV1, ZNF585B, KCTD7, BCL11B, GTPBP1, PRSS53, TPM4, TAMALIN, RAB24, PPFIBP2, BTG2, PLTP, PLXNA3, RAB6B, PHACTR4, TADA2B, ZNF395, RFESD, HMGN3, FOSL1, SNCA, ATP2A3, CYBB, ASCL2, DECR2, TRAPPC1, TCF4, NUPR1, TAGAP, SYNC, ZDHHC18, STRN, FBXO41, PRELID1, JCHAIN, KLRF1, TLE4, BRMS1L, FOXK2, ACSL6, PEAK1, RANGRF, BLK, CORO7, ECSIT, USP44, GAL3ST4, EFNA3, DGKZ, ATM, STX17, S100A8, DHRS3, ZNF511, RNF157, FUS, RNASE1, HBEGF, SCML4, MPZL3, CLPTM1L, SPP1, MLLT10, TNFRSF12A, TMEM88, DCLRE1A, LBH, RRAGD, PHACTR2, MLXIP, KLF4, CXXC5, CA2, GCH1, DCAF8, CDKN1A, MSR1, PHF1, SPARC, CASK, RDH14, KLRG1, PTAFR, KLRC1, PDGFB, OAS3, PCED1B, FXYD2, ZC4H2, SOS1, VPS37B, STYK1, CD2AP, VPS37C, RNPEPL1, SYNGR1, MAP2K6, SLC15A4, ABCA1, RAD50, ITPR3, TOP2B, GM2A, TSPAN32, HCST, TSEN15, HDAC11, RHOT1, ELF4, CDKN1B, RHOQ, EIF2AK2, SDHAF2, LEKR1, GZMK, INPP4A, ARPC1B, NHEJ1, S1PR1, FBLN5, RASA4, PCBP4, NT5C, RARG, TMEM91, EIF4EBP2, CERS4, HIRA, PFN2, DNASE1, MGST2, DVL1, ITGAX, HHEX, KIAA0930, IFT25, SLC16A7, HNRNPUL2, MMP9, ABHD15, EGFL8, NCF2, FAM193B, CLN3, ARPC5L, GTF3A, SKIL, TVP23C, CRAT, SLC38A6, CIITA, TSC22D2, TP53, PRKAG2, DYNLT2B, MSL1, NICN1, DTD2, COQ10A, MICOS10, SLC48A1, SBF1, PLEKHB1, TRANK1, ZMYM4, MYO9B, MTRF1, KLF16, DOK3, FLNA, AGPAT3, SETD1A, MAP4K4, GABARAPL2, UBE2F, DLGAP1, RCN2, LCP2, CCDC134, MMP14, NUDT3, MED22, MAP3K11, POU6F1, XIAP, CD86, CHD4, CKS2, TJP3, DGKD, PDLIM1, PIM3, IER2, ANXA2, DHRS4, KCTD13, PITPNA, CPEB2, TMPRSS3, ANKHD1, GPR180, ATMIN, S100A9, SLC27A1, SGPL1, RASGRF2, SLC25A28, TMCC3, PIK3CA, PAN3, ZFAND2B, IFNG, RBL2, RAB43, PYROXD2, GAB3, SIRPA, LPP, ZNF23, CD160, MAPK9, PTGDS, TSNAX, TLE5, GTF2E2, SFT2D1, ANXA1, STX11, DKK3, RAPGEF6, MRPL12, FDXACB1, KLHL3, NHS, ABCC4, LY75, FKBP11, IL1RAP, PRMT9, MICAL3, ARHGEF18, TTC38, CDYL, SACS, CASD1, XCL2, BTBD19, ZNF362, SNAI3, MKKS, TBL1XR1, TNFAIP3, RNF144B, P2RY8, APOL3, PLEC, COMT, CAPN3, CCDC14, PLCL2, ZNF839, FAR2, CCSAP, PLEKHM2, DDX60L, USP34, LIPA, PREX1, SMIM20, COA8, IFNGR2, F12, C17orf58, DPH6, OLR1, LRRC8A, INTS6, CD14, RAB29, ACER3, ICE2, ABL2, PLSCR1, SYTL1, PTGER2, CYSLTR2, GALNT6, POU2F2, RNF146, TRIM56, CLIC3, PLK2, NFKBID, METRN, NEK7, CTBP2, DUSP2, SLC38A12, CRABP2, IGFBP6, TPRG1, KMT5A, C9orf40, TOB2, DLGAP4, INO80B, MBP, CD72, KIAA0825, ATOSB, ST8SIA6, GLA, ATP10A, IER5L, SEC22A, GCSAM, FXYD7, CCDC138, CDKL3, TSPAN15, HLA-DRA, TMEM150A, ECE1, SLC2A11, ABCD1, PLEKHO1, MAP3K2, CLN5, NFIX, SERPING1, TPBG, CPNE7, PILRA, MARK2, CUL4B, IL11RA, IL17RE, PSD4, ZNF331, ANKIB1, CTSW, MXD4, TGIF2, IFFO2, MGP, LYSMD4, PRSS23, BTN3A1, SWI5, IL1B, ZCWPW2, SYNJ2BP, GALNT1, ZNF598, GZF1, SAMD9L, KHDC1, TGFBR1, PTPN4, JMJD6, HIC1, SRCAP, IMMP1L, CCDC85B, ADCK2, N4BP1, ERMARD, KLHDC8B, MAP3K13, B4GALT5, RAB27B, ITIH4, CDC42SE2, SRSF1, SIRPB1, AKIRIN1, LPGAT1, COXFA4L3, HEG1, OASL, HLA-DRB5, MED26, SCARB1, DENND4C, PTER, WSB2, CD164, MIDN, RAP2A, RNF103, EFHD2, LRIF1, TYROBP, PREPL, XKR6, DBN1, RORC, MAN1A1, DMTN, CTSA, ZNF528, DYNLT1, IL18BP, GAA, ITGAM, ZMAT3, KLRD1, CPVL, CBX4, P2RX7, STOM, CST3, ATF2, PAK3, PHPT1, NME2, DUSP1, WHR1, FLCN, IL4I1, STAP1, CHN2, MXRA7, CLMB, MRPL30, KPNA5, PALS1, ATP13A3, BABAM1, COMMD7, NTAN1, CAPG, ABHD8, RAC2, MFSD12, NXPH4, NR3C2, FCER1G, TACSTD2, FDX1, TAP2, SPDYA, AGAP4, ZNF25, WDR81, GADD45B, CROCC, NMRK1, SAP30L, KIR2DL1, SLC39A3, FLOT1, CHKB, HSPA2, SKI, RASSF1, FADS1, TRAPPC5, EEF1E1, C12orf75, ERGIC1, ESYT2, TMEM14A, PIK3CG, SIPA1, ZNF438, MOCS2, BEX2, TAF4, PSEN2, CTNND1, GATA6, RBX1, TRABD, VPS29, PORCN, PITPNM1, PIK3AP1, PLD3, SMURF1, SEMA4C, MMD, MLLT11, AFF3, CYRIB, FRYL, SMIM7, ADGRL1, APPL2, TM2D1, CRIP1, RNF130, TPST2, PLAAT3, DMKN, POGLUT3, PKD1, PEDS1, LAMTOR4, MYADM, KLF12, MEAF6, ZNF862, DUSP5, JUNB, P3H4, ANKRD27, CAMK2G, ASB3, PSTPIP2, SLC25A4, TSPAN2, FAM117B, SP1, TNFSF12, PITPNC1, ALAS1, ANKRD22, SMAD5, GSK3A, DENND11, NLRC5, ZC3H12A, CD302, STXBP5, UBE2Q1, NIBAN2, TMEM230, DHRS1, RALGDS, IER3IP1, GBP1, ERF, SLC9B1, STAU2, CREG1, ORC4, TTL, P2RX5, MED13, FAM43A, KDM6B, ZNF717, NME4, TMC8, POMGNT2, CSF1R, AXIN2, PPM1F, SLC68A1, COL6A2, SPATC1L, ARL4A, SMIM14, EGR3, KCNAB2, AVEN, NPEPL1, TTYH3, CTSK, ESRRA, ZNF276, PITPNM2, SNTA1, RBMXL1, TBC1D10B, TADA3, TRIM44, IL13RA1, RHOH, ZMAT1, CAMK2N1, PLEKHG3, TFRC, NFKBIA, EGR4, LSM4, RSAD2, STARD9, HECA, PDE1B, MDK, IFITM3, CALHM2, LACC1, RAB21, ZNF80, F8, ZNF512B, SOS2, GNG10, FAM117A, SNTB2, RASGEF1B, CYB5A, ADGRE2, GPX3, S100A10, PPM1M, AMPD3, STAB1, TATDN2, STK26, ZNF605, FXN, NARF, ASAH1, KLHL17, KLRK1, SMYD2, MAP3K8, POC1B, MDP1, IRF1, POLE4, VCL, SIPA1L2, RAD9A, FPGT, ZFP36L1, GCLC, SMAD7, NDUFA11, CDC26, CXCL8, NINJ1, NPLOC4, NCALD, IL27RA, PAIP2B, FCGR2A, TRIM62, DENND1B, SLFN11, SPRYD7, ABCC5, UBE2E1, ZNF683, CXCL3, UROS, TGFBR3, NACC1, DNAJC10, NFATC3, RALGAPA2, NAA10, SMIM19, TTC16, LTB4R, LFNG, GLI4, CCDC88A, ANKRD46, NDUFA7, XYLT1, TMEM141, SCML1, ATF4, TMEM106B, SAMD3, GPR35, AIG1, E2F3, ME1, RAB11FIP2, CDC25B, TMEM171, CKLF, ZCCHC14, ALDH2, GATAD2A, ELK4, LONRF3, SPG21, PRR14L, FGFRL1, VAMP8, SERTAD1, LINS1, ARID1A, IER5, RBCK1, LIMD2, CLCF1, AVIL, TNK2, AP1S2, IMPDH1, IL15, CDK2AP1, CEP19, PELI2, IL1RN, ZNF428, F11R, SERPINB9, PAG1, PIP4K2A, DXO, ST6GALNAC6, IL12RB2, RRAS2, KLHDC4, CD83, RNF44, RARA, EGR2, ABHD14A, RCC2, DOT1L, TM6SF1, GLIPR2, TRAF4, QSER1, CLCN3, GBP5, ACVR1B, PLGRKT, THRA, CARD19, ADCY3, MS4A1, ULK4, ARPC1A, RNF170, PURA, S100A13, RUFY3, SP110, NAGLU, IL23R, CHST12, CYB5D1, EPHA4, TMEM170A, SH3BP1, SORL1, MAP3K10, TRIQK, BCL2A1, EPHX1, CENPB, CREBBP, NACC2, RCBTB2, VAMP2, ALKBH5, RNASE6, RAB34, PPP2R2B, CST7, PLAUR, LIN7B, NADK2, CLASP2, RNF19B, ID1, APOLD1, FLT3LG, BRD10, MAT2A, RXRA, RND1, DDAH2, OMA1, MICB, ZCWPW1, STOML2, PRR12, S100A11, VIPR1, AGPAT1, LYPLA1, CES1, EDEM1, RYBP, RAB20, KLHL21, SGSM2, IFTAP, TNFSF13, NAV2, KLF13, ASAP1, TRAF5, MSANTD3, RAPGEF1, BCL3, ULK1, CYRIA, HDX, ANKRD37, SAMD10, SPEF2, RAB11FIP3, LTK, NDRG2, PXYLP1, C5AR1, PCF11, SCN1B, MAZ, TM4SF1, IFT88, PPT2, DAXX, GOSR2, HSBP1L1, TBC1D16, SLC4A4, CABIN1, MGAT4B, MKNK2, SCRN1, UNC50, HELZ, LAT2, EFCAB14, NPC2, CIC, RGL2, ETS2, ZNF652, KMT2B, ARPC5, RASSF2, LLGL2, SYCP3, EPS8L2, ADGRG5, SLC35D2, PYCR2, MYBL1, LGALS9, LY6G5C, ENPP5, CDC27, SNPH, RCAN2, DDX3X, TSPAN33, HAX1, FOSL2, GPR68, DDX39B, KRABD2, TM7SF3, HDHD2, C2orf76, RASSF7, GABBR1, TRIM39, INSIG1, CD47, GPR174, FAM228B, ZMIZ1, PPP3CA, IGFLR1, EPSTI1, DCUN1D3, IL5RA, DMXL2, DNAAF9, PRORP, BLOC1S5, CCNY, DUSP23, CNNM4, SNX24, NMUR1, FKBP1A, BIRC3, COMMD8, PLXDC2, SMIM8, NCR3, PHF19, SOCS2, PARP9, BBIP1, ZMYM6, GALNT10, CSTA, RBM47, SLAMF7, NOL4L, SHFL, TGFBI, KLF11, DPEP2, LYN, CLDND2, SPAG16, MAFG, CMC2, SCOC, KYNU, SERPINA1, GCNT4, SH3GLB2, TSGA10, SLC25A20, RGMB, NAF1, RASGRP3, TAF4B, MAP3K3, KLHL8, NBPF1, PPM1N, COPS7B, GTPBP2, ZFX, PPP1R18, LTBP3, TBC1D5, FAM110A, REXO1, KBTBD8, ZDHHC4, TRIM8, PKP4, TMUB1, APOBR, LRP1, RBM7, BIN1, BTBD2, CYP4F22, BLVRB, TPD52, NCOR2, HCK, IL2RB, XCL1, PACS2, CSNK2B, TESK1, TSPAN4, PDLIM2, USP9X, CSK, FRY, RGL4, HPS5, CD68, TGFB1, TUFT1, SH3BP5, CCDC107, USP25, UBALD2, PAQR6, FNIP2, MAST3, APRT, TET3, MX1, SIGIRR, FKTN, SLC11A1, TFCP2, MARCHF1, PNPLA4, ERMAP, LAMP3, LASP1NB, BAHD1, RASD1, PDZD4, UBE2S, DENND2D, EIF1B, TNPO2, RBMS2, SH2D3C, ZNF548, S100A4, AP1S3, CCDC71L, GALNT3, ZNF677, LNPEP, HSD17B11, CNPY2, KIF21B, SH3BGRL3, CACNA2D2, KDM7A, ENDOG, CRYBG3, TNRC6C, SLCO2B1, UVRAG, DPP4, ARHGEF12, TMTC4, NKIRAS1, RNF34, RGS14, NCKAP5L, SETX, N4BP2L2, OXR1, TYMP, CARM1, DUSP7, DRAP1, RABEPK, TMEM176B, CD40, FOXN3, ARHGAP35, C4orf33, FSCN1, NUP62, CD33, BORCS7, EMP3, RAB4A, AGTPBP1, UST, CNN2, NEO1, FLYWCH1, MEF2B, FES, DNAJC4, SLC8A1, FAM234A, ARL2, GIMAP1, CEP70, HEXIM1, BKGD, ARHGAP26, STXBP1, RIC3, CHMP5, B3GAT3, POLR2J, TMED7, TMEM65, HENMT1, JOSD2, VMO1, NDUFC2, AGAP1, SLC39A13, RNF187, PGLS, CD300A, NCOA1, GAS6, CAMK1D, STK11, MDGA1, FAM221A, TTC3, CTSO, DYRK2, EPB41L5, TMIGD2, FCGR3A, PLAC8, TMEM63A, SLC71A2, CARS2, SORBS3, FBXL18, ANKRD10, LHFPL2, IQSEC1, DENND5A, PDE7A, SLC45A4, PIAS2, CCR1, ARHGAP27, FAM171A1, SLC35A1, CAB39, ANKS1A, CAMSAP1, ARHGAP19, OCIAD2, DENND4B, RGCC, CLYBL, PGPEP1, GALNT12, ANKRD13D, BIVM, GMPR, PDE4B, GATM, HNRNPH2, TMEM50B, AGO4, SUMF1, RBM4, TMEM219, TRIM34, PRDM11, DYRK1A, TUBB4B, UBE2W, DUSP8, MYC, PEX2, MPEG1, PDLIM7, SLC33A1, NDUFA9, ERRFI1, RUNX1, ZNF165, SUSD3, CSNK1G1, GIMAP5, LTBR, TMEM123, SULT1A1, ADORA2A, FPR3, DTD1, TCF7, USP18, EID2, PLD1, SUMO3, TFAP4, COX7A2L, TMEM182, KDM4A, LZTS2, FAM169A, STAT1, BRPF3, TCN2, IRF2BP2, SPATA13, CHD9, TANC2, CREB1, FCRL6, GCA, CYB561, NOTCH1, ZBTB4, NELFB, MEX3C, AMD1, LGALS1, KLHDC10, DNHD1, SMARCD3, KIF27, SBF2, LSM14B, ZNF337, PTGS1, STARD3, TUT1, SLC27A3, ZNF626, GZMM, IRF9, SPI1, TPRN, NFIC, GTF2IRD2, RASSF4, KRT81, RGS19, CRAMP1, MOB3C, LMTK3, ARID1B, OPN3, CXCL10, BAZ2B, LYRM9, SPECC1, CLOCK, PYURF, GTF2B, PARP11, POGZ, IL23A, TMEM131, PPIL4, FMN1, JMJD7, AGER, GNB1, KLRC2, NOS3, RGS3, NOMO1, EGLN3, USP6NL, ZFP36, TESK2, OSBPL1A, DST, BRI3, TAPT1, RLN1, TMEM192, FBP1, KIAA2013, BCR, SYVN1, MBD3, AUTS2, GPS2, PLCH2, PHC1, ST3GAL4, ST3GAL3, FAIM, CFAP44, AIF1, TMEM86B, UBE2M, FAN1, CTNNBIP1, GAMT, NBEAL2, NLRP3, SCD5, MAFK, FADS3, ZNF385A, TC2N, VIPR2, LSM2, VPS54, CTDNEP1, FHL3, CHCHD10, TTC32, CAPS2, CCDC92, HAPSTR1, WIZ, KRABD5, MEPCE, LIME1, KIR3DL2, FOXJ1, AKT3, DPY19L1, LARP1, OAS2, GAS7, FBXO48, URI1, ATP11A, CDHR1, GDF11, EIF4A1, SLAMF8, SIGLEC10, DUS1L, TNFAIP8, SMAD3, UPF3A, ZNF544, MAD2L2, WDFY1, METTL5, UBE2Q2, TEX264, ABHD17A, RALGPS1, IGFBP7, METTL21A, HIVEP2, SRD5A3, ABHD5, LTB, TRIM5, EVA1B, FASLG, CAPS, SLC14A1, IPO4, HDAC7, UNC93B1, COMMD3, DBNDD2, TKTL1, CPQ, SVIL, DGCR6L, BTBD7, GLUL, LDLRAP1, HLA-DMB, HAGHL, PAFAH2, EIF2AK4, ENTPD7, NSUN6, DOCK7, STS, RAD17, CFH, USP32, MGST3, MAP2K2, UBAC1, RGS18, PGLYRP2, H2AZ1, PBX2, CHMP4A, FAM8A1, S100A6, MFSD1, ARFGEF2, SNTB1, SS18L1, ZBTB7A, OCEL1, PTPN22, SLC35A5, ZFP91, KLRB1, GCSH, C1orf162, ABCA7, HIVEP3, MTMR1, C1orf56, LILRB1, THEM6, POLD4, TCEA3, EIF4EBP3, MEGF8, GPD2, HOMER1, GATAD1, SH2D3A, MTAP, RNLS, FAM3A, STARD3NL, AARSD1, DNAAF10, SLC66A3, TMEM116, PLXNC1, BRD2, FAM174C, GNAQ, LPAR5, NT5E, WIPI1, PDGFD, KCNQ5, RB1, KCTD12, NDUFB8, CSTB, PABPN1, ARL5A, TBKBP1, CUX1, ZNF587B, CAPN15, FLYWCH2, IFITM2, MMP23B, ERCC8, MRGBP, AKAP7, ITPK1, DNAJC13, EFNB2, CTSL, MS4A7, TBC1D10C, CLIC1, LYAR, PDE8A, HCFC1R1, LYSMD2, AGGF1, TBPL1, STRN4, H3-3B, CEBPD, NFKBIZ, RAB3A, ZMIZ2, KLRC3, BSCL2, PKD2, SLC25A22, PILRB, CTSZ, KXD1, RAI1, HELZ2, PXN, ATF5, SH2B3, SGK3, IER3, SLC12A2, C1QB, TLK2, ZFP36L2, KDM6A, IFITM1, MUC20, R3HDM2, RAP1GAP2, FGFBP2, TMBIM4, APIP, RARRES1, DMWD, MATK, FOS, DTWD2, USP40, CCDC112, CLEC4A, IRF7, CAPNS1, ACAP3, ZFAND1, RCHY1, RCSD1, FGF9, FBXO11, SLC4A8, SMDT1, PLCB1, RAB4B, UBN2, CCDC106, PPP1R12C, AKT1, FBXO44, PHLDB1, FCGR2B, TCEAL3, CFD, TBC1D32, BAMBI, HSH2D, STRBP, TMEM25, APOC2, ULBP2, PLXNB2, FLT4, GYG1, NSMF, ACBD5, PDE6D, HACD4, C7orf25, GTF2H5, RAB13, C18orf32, ROCK2, ITPRIP, RIGI, TNF, MRPS28, RBM27, NCF1, SAMD1, GUK1, DDX59, GPSM3, MPG, ATP1A3, LY6E, EMP1, AVPI1, CLEC7A, ABCB1, PPM1K, PBX3, DTX3L, GPR155, PER1, UBP1, RIN3, HK2, CX3CR1, RAB3D, ARHGAP31, STMN3, SLC17A5, NFATC2, HOPX, BST2, CUTC, KLRC4, PMF1, ZNF703, RASSF3, STK38, EPB41L3, PIGP, VKORC1, MYO1F, ALOX5, PIEZO1, ULK3, PNPT1, RANBP9, FTL, DGAT1, DGKQ, SCGB3A1, SNAI1, BMP2K, IFITM10, CD55, RTEL1, RNF139, IL18, CILK1, C8orf88, TLR2, DCK, C19orf12, LDB2, ZFYVE9, SPRED1, LYSET, MYO1E, GOLGA7B, PLEKHN1, ADRB2, FBXL16, FKBP2, MARCHF9, ANKEF1, HIPK1, SLFN5, FRAT2, KCMF1, LPCAT1, ST3GAL5, ARLN, PPP1R13B, TTLL3, AP3M2, FOXO4, CENPV, C6orf62, VGLL4, TARBP1, SBNO2, GRN, STXBP2, BMI1, TMEM229B, PMS1, PURB, TPM1, SSBP3, FBRSL1, HRH2, FKBPL, UAP1, ANXA4, CARD9, AREG, PCSK5, CDK13, CSNK2A2, RIMKLB, PIP5K1B, OSGIN2, TSPO, PSMA2, LY86, STK39, UBE2E2, ATG4C, ARPC4, DDX19B, GNAI2, RRM2B, TBC1D31, QKI, SNX30, RAB11FIP5, UBAC2, SLC25A23, FMNL2, PIK3CD, FNTB, TMEM164, ZNF585A, SPPL3, P2RY11, MS4A6A, PIK3R2, HERC6, NOD1, POLG2, PAM16, SLC30A7, GTF2H4, HVCN1, HSD3B7, EEF1G, ATP10D, SRXN1, CHML, IFIT3, TLE1, NUDT14, KIAA1671, NOSIP, RAD54L2, TFDP2, SPRY2, GBA2, TMEM176A, TFEC, RREB1, TIMP2, SLC35A3, SLC2A3, ADM, PARP10, AXIN1, FGD2, TGFBR3L, CCND2, PPP2R3B, MAFF, TRAK1, EVI5L, UBE2V2, PPARA, NR4A1, CDC34, WWP1, ADAT3, FTCDNL1, ZNF641, PKIB, C3orf18, GOLGA8A, RWDD3, MBD2, SPINT2, OSBPL5, HLA-DQB2, SSX2IP, PRSS21, GSN, BCL9, UBE2D1, MEF2A, SLC35B3, RHEB, RAB28, FNDC3B, RBM14, INPPL1, PPP1R14B, RBM4B, ZDHHC8, CCND1, PIGF, TRIM25, SLC39A4, ID3, HIP1, AGAP3, IFI27, RBMS1, CXCL11, DCAF10, ZFYVE16, PTCH1, METAP1D, EGLN2, SUPT20H, IFI44, CCL2, SDSL, TMOD2, NAIP, RAB31, WNT7A, PRKCB, ABCA5, KAT2B, LAGE3, KLHDC7B, NXT1, ETV3, NUGGC, MYO15B, FN3K, PHKB, FAM53C, ATP8B2, DNASE1L1, MAFB, SLC37A1, IGSF6, PPP2CB, POU3F1, NUCB2, AMT, SPMIP4, CCDC184, ST6GAL1, RGS16, CDK2AP2, N4BP3, LAMTOR2, SIRT5, MIB1, LPCAT4, C11orf21, PHC2, CLHC1, ARL4D, ZBTB18, ISYNA1, KMT2D, ZYG11B, ECHDC2, KDSR, LGMN, TRAPPC10, LCORL, CCDC102B, NCAM1, CDC42EP4, TAGLN, TBCD, SETD3, ARL17B, NLK, HERC5, ACADM, MNDA, SRSF2, DSTN, ZYX, SLC17A9, PHF2, VPS9D1, CCDC142, SLC25A39, RAB5C, SECISBP2, ANO6, FASTKD1, GBGT1, ATP11C, ARL5B, FER, IFI35, PYGM, NDUFA13, PGAP6, SLCO3A1, ZNF668, LYRM1, CAMTA2, RHOC, UBE2V1, LRP8, B3GALNT2, LRRIQ3, DDIT3, L3HYPDH, ADCY7, ZNF787, NEURL4, NUDCD2, EPC2, CD8B, KIFC2, REEP6, TCF7L2, MEF2C, MPST, ARL6IP1, FCHO2, PCOLCE, PARP6, SRP9, RHOBTB3, SIAH1, ACAP1, HIC2, XAF1, GLS, MYOM2, ARRB1, REC8, TOR4A, NHSL2, ZSWIM4, IDO1, FOXP4, YBEY, TNFAIP2, TBCB, CITED2, MTURN, XBP1, B4GALT7, IL15RA, PTPN12, PRKD3, NKRF, NPL, SLC12A7, KLF5, ARHGAP12, PPP1R10, RAB40B, PIK3C2B, BMPR2, RHOU, ROBO3, ADAP1, ITGB1BP1, MED13L, ATP6V1C1, GALNT4, ARC, CFAP96, SPRED2, RBBP6, ERGIC2, SMAD4, IRF8, HEATR5B, OLFML3, OSBPL11, ZNF814, STAC3, ZBTB10, RALGPS2, EPHA1, GPR65, PPIP5K2, NOTCH2, SKAP2, RAB32, AQP3, LILRB3, C1QA, WDR26, SAMD9, EFNA4, STK35, TGFA, PRKAB2, TTLL1, IFI30, APOBEC3G, SNAPC1, TUBB2A, LIMK1, GALC, JAKMIP2, HSCB, SLC44A1, ARID3B, SASH3, MED14, TRADD, NQO2, SH2B1, NME1, AHCYL1, RNF141, KLHL15, CMPK2, B3GNT7, MAPKAPK2, HAPLN3, RLN2, IGIP, MAGI3, DMPK, WWC3, IDNK, FHOD1, GK5, TBC1D24, FCGRT, PTPN6, KRTCAP3, RAB37, PIP5K1C, SBK1, CHMP3, HDAC10, NCOA6, PPP1R35, RHOD, CARNS1, GSTP1, OAZ2, BPNT2, CD81, METTL15, MPND, GSAP, ADAP2, PSMB9, GOPC, VASH1, DYNLL1, AKR1C3, PRR5, RABL2B, LST1, TMEM14C, TMEM134, PARL, SLC9A1, EIF5A, TAF10, PARP14, CSNK1E, TMEM147, PRR14, XRCC4, H2AX, TSC22D4, LILRB4, IRAK1, CNOT6, PLEK, SPINK2, CLDN7, ACY1, ZNF559, IMMP2L, ANAPC13, CMC1, DENND4A, AGTRAP, DLX2, GZMA, ISG20L2, CHLSN, LATS2, MTHFR, SLC4A10, LITAF, MBNL3, CLEC12A, SPINT1, GNG7, SNX10, CORO1B, PLEKHA1, GNLY, MORF4L2, ASXL1, CSNK1G2, CASP10, ZMYM1, LUC7L3, HPCAL1, TNFSF9, SRF, CLDN15, TMLHE, JARID2, SH2D1B, NEIL1, STX7, SLC38A2, CDKN2D, HEBP1, NR1D2, CYP27A1, PCSK1N, PWWP2B, MLLT1, ANKRD44, TRAM2, C1orf54, HAUS6, FKBP14, HELB, CARD11, SMKR1, SWAP70, MYCBP, APOC1, CAPRIN2, GTPBP3, SHISA5, ZDHHC21, FAM120A, SMAGP, SLK, SLC25A42, CCNT1, KRCC1, FBXW5, SRBD1, DNAJB9, FAM89A, IFI44L, LYPD3, ZNF771, ALOX5AP, ARL8A, ADARB1, FMR1, HYAL2, FEZ1, TXNDC5, TGFBRAP1, C3orf62, SLC16A6, SULT1A3, GRK6, NSG1, AMN1, FBXO6, ZNF841, YES1, LAT, NPHP3, C3, PRELID2, STX3, ATG101, SDHAF3, SLC25A29, TM9SF3, GPR34, ICAM1, SERPINF1, SIRT1, MAVS, KMT2A, SLC30A1, TBL1X, ZDHHC14, HLA-DQA2, MFNG, REL, SLC30A4, PHLDB2, SLC18B1, AK1, GABPB2, HINT3, MEMO1, BCOR, LYPLAL1, ZBTB22, DOCK9, NEK1, CCDC146, ABRACL, IGF1R, EIF4E3, DDX60, ERMP1, CFAP210, C2, RYK, TMCC1, MAN1C1, TWSG1, CDKN1C, ETV5, HIPK3, C12orf57, S1PR2, MEF2D, TNFSF13B, RASGRP2, ENPP4, CHSY1, IFI6, IFIT1, CAPN12, FN1, A2M, VEGFB, LSM6, CCDC88C, TTC39B, ZNF124, HMGN4, SYK, PTGDR, PEMT, PPFIBP1, ABCB9, IFNAR2, PRKACA, SERTAD3, WNT1, PRAM1, FAABTP, PRKCE, KLHDC1, ATF7, ISG15, FMNL3, BNIP3, ABCA2, TEX261, DRAM2, RFX7, CSRNP1, G0S2, GYPC, GKAP1, DYNLT3, ZNF852, GPNMB, SDF2L1, GPR160, S1PR5, NDST2, C21orf91, MRPS24, KIR3DL1, SOCS3, PRMT2, TMX2, MGLL, CIMIP2B, NCR1, PUDP, TRPM2, PPP2R5C, AAMDC, DRAXIN, GABARAP, CXCL2, SLC40A1, FOSB, ADISSP, OGFRL1, PIK3R3, HMGA1, BCL2L1, FGR, POLR1H, RNF13, OSM, DCAF5, NR4A2, CDC42EP3, SLC7A7, VAMP5, CCDC69, COTL1, C1QC, STAT4, UAP1L1, KANSL1, H4C16, TUBB4A, ITM2C, BCL6, CERS6, XPO6, GSE1, SEL1L3, CGGBP1, EFNA1, RNASEH2B, SLC25A43, LTC4S, NABP1, IL10RB, TULP3, COLQ, PSMG1, DNAH1, POLR2J2, OSBP, ARHGEF2, ICOS, CXCL9, PTEN, OAS1, BORCS8, TCF3, EGR1, MCTP2, NEIL2, ORAI2, PPP1R9B, PADI4, C1GALT1, FBXL17, USB1, BIN2, RILP, SUSD1, TCFL5, FOCAD, RRAS, MTX2, TMEM14B, SVBP, KDM3B, IGFBP2, GIT1, ZNF700, PHACTR1, SH3YL1, CCNE1, TUBA1B, TARDBP, ABL1, ZFAND5, GPBP1, BCL7C, IFT54, APOBEC3F, ZNF853, HNMT, PPP3CB, CACNB1, TREM2, UBQLN4, FBXL6, HHAT, SERPINB6, OTOF, CRACR2B, CCNYL1, ERO1B, UBE2R2, SDC3, EHBP1L1, MORC2, TIAM2, VIM, ZNF296, AKAP10, ZBTB44, FCHSD2, BLOC1S1, PLXDC1, MIER3, ETFB, USP24, ME2, C1orf159, LMLN, WDSUB1, NR1H3, NFE2L2, ORMDL1, MYL12A, NUP153, MAP3K7CL, CD63, LRFN3, SMURF2, TPM2, JAG2, BTK, ASAH2B, PLXND1, PLEKHO2, SLC25A30, ZNF827, SDHD, IFIH1, CHMP1B, PPAN, IGFBP4, LYZ

Column: mmc3.xlsx-1_Tumor_-_Cluster_Markers-Unnamed_82
Genes (322): ALOX5AP, NTRK2, RUNX2, CCR4, RNF19A, GLUL, SNTB2, C1orf162, CASS4, RSBN1, MCAM, TSC22D3, MAF, BTG1, LMO4, CCNH, CD4, PPP1R3B, N4BP2, B3GALT2, CD40LG, CASP6, TRPS1, CTLA4, HNRNPUL1, RCAN2, RGS18, SAMSN1, CELF2, ITGB2, FKBP5, PTPN13, SLCO3A1, CYTH1, ERN1, IL4I1, FKBP11, IL23R, JUN, THBS1, PLEKHA5, DHCR7, HLF, SH3TC1, ANKRD28, OGFRL1, RGS1, NMRK1, RNF149, NR3C1, CD53, LUZP1, CEBPB, UNG, DPP4, RGMA, VIM, ADAM19, EVL, HERPUD1, SLC4A7, AKAP13, NPDC1, WDR86, BHLHE40, HMGB2, CXCR6, GRAMD1B, CLIC5, TSPAN2, GPR25, MTM1, CERK, CD52, HTRA1, LPAR2, ZBTB16, GPD1L, ATP2B1, FAH, GPRIN3, AHNAK, LTC4S, PROK2, IRS2, SLC31A2, PPARG, ROGDI, MAP3K4, LAPTM5, IL7R, LGALS3, CRACR2A, ZFP36L2, TRERF1, CAPZB, ITGA4, SETD7, ANK3, SRGN, HLA-DRB1, ZNF250, PGLYRP2, TGFBI, PBXIP1, CREM, PARP8, GAB2, TP53INP1, CD96, LRP12, ATF7IP2, ARID5B, MYH9, BLMH, ADA, TGFBR2, S100A6, CYTIP, THEMIS2, MIS18BP1, CRMP1, IL9R, ANKRD55, ELK3, ARRB2, SYNJ2, CCDC167, YWHAQ, BCAR3, IL17A, KLRB1, STOM, CACNA2D4, ATP10D, CDCA7, CPNE7, TPD52, SYTL1, GMFG, S100A11, DAPK2, GADD45G, UBXN11, CTSL, BATF, NUGGC, EML4, SARAF, RIPK2, LEPROTL1, REEP3, FXYD1, FOXO1, SMARCA2, PLEKHG3, NFKBIZ, ZFP36, DUSP6, RORA, ACP6, BRD1, LDLRAD4, ELOVL6, SNTA1, MPRIP, NR1D1, RBPJ, KCTD9, CITED2, PRDM1, CD99, GPR132, IL17RE, POLR1E, HOPX, CCR6, GNAO1, APOBEC3H, SLC2A3, MSC, MGAT4A, BCL2L11, CPD, MOSPD3, CLU, TNFSF8, PDE4B, DSE, GSPT1, STING1, NCDN, GPR35, RNF125, GZMA, LRRC8C, TARS3, SMCO4, DUSP4, ADAM12, RELL1, CHD7, CXCR4, CD5, ZNF831, MGAT5, TSPO, LGALS3BP, CH25H, CYB561, LPIN2, IL21, GNA15, MCL1, AGPAT4, DDIT4, KDSR, ANKRD9, PFKFB3, SPOCK2, QTMAN, SMOX, TMIGD2, DOCK5, ELF1, TATDN3, SERINC5, NUDT14, SSBP4, OSM, ATP2B4, CD109, PDE4D, GLIPR1, GPR65, ST3GAL1, PER1, PTPN1, TMF1, FXYD5, NPC1, TNFRSF25, ANXA1, ITK, AGPAT5, CD2, CTSB, OSTF1, CD6, SH3BGRL3, S100A4, KLF6, ODF2L, RORC, OXNAD1, MFHAS1, MREG, TNFAIP3, ITPRIPL1, ZBED4, EMB, KIAA0513, ABRACL, DENND3, GDE1, KIF5C, CAPG, PTGER4, USP36, ARHGDIB, ARHGAP18, SOCS2, CEBPD, GRAMD1C, SPON2, RBMS1, TBXAS1, TNFSF13B, KIF13B, TXN, LDOC1, GAB3, TESC, SMAP2, LGALS1, PLIN2, TIMP1, FURIN, GAS2L1, CD226, CTSH, NFKBIA, ITGB1, NR1D2, GPR171, TPT1, IL18R1, PHTF1, IFNGR1, CD69, TRAT1, RNF144B, PERP, NIBAN1, ZEB2, TMEM200A, MSN, RGS9, SYTL2, PBX4, PIK3IP1, PLXND1, COL5A3, HIPK2, FRMD4B, RASSF2, PDE4A, IL18RAP, PDCL3, PDCD4, CCL20, JAML
